Paper: PMC4383163
Gene lists read by software from the paper's tables and supplementary files (Rummagene). Names were converted to human gene symbols, whatever the organism studied; row order is not kept.

Column: nihms622700.nxml--Nearby_Genes
Caption: imputation information scores (r2 range, 0.76-1) through direct genotyping or sequencing across multiple studies (**Table 1**)  Association results for 23 novel risk variants for prostate cancerPGOLPH3LNOL10COX18NEDD9TRIM31HLA-DRB6TNS3CDKN2B-AS1MARCH8HTR3BRP1-228P16.4TTC9XAGE3SLC7ANLGN3/BCYRN1SLC41A1MYO6SIX1PHLPP2ADNPTMPRSS2TBX1PEX14
Genes (19): ADNP, COX18, GOLPH3L, HTR3B, MARCHF8, MYO6, NEDD9, NOL10, OCA2, PEX14, PHLPP2, SIX1, SLC41A1, TBX1, TMPRSS2, TNS3, TRIM31, TTC9, XAGE3

Column: NIHMS622700-supplement-2.xlsx-Suppl_Table_14-Unnamed_10
Genes (7): C14orf39, CLDN25, DPM1, IMPG1, MOCS3, PPM1A, TBX1
